Paper: PMC4064326 (part 1 of 3)
Gene lists read by software from the paper's tables and supplementary files (Rummagene). Names were converted to human gene symbols, whatever the organism studied; row order is not kept.

Column: srep05371-s1.pdf-0-Gene_Name
Caption: Supplementary InformationSupplementary Figure legends_Figures_Tables
Genes (90): SNRNP40, MRPL20, CD52, COMT, NXT1, RERE, RNF11, HMX1, TPRG1L, SDF2L1, YTHDF2, ADD1, THBD, TRNP1, PRDX1, MECR, CDC20, MTF1, GNB1, ABHD12, TRIM63, SFN, TNFRSF1B, ATP6V0B, MOB3C, FHL3, PEX26, CTNNBIP1, KDM1A, MAEA, GPX7, EIF2B3, CST11, SMAP2, TTLL10, JUN, PHF13, VWA1, ELAVL4, DIO1, RIMKLA, SMIM12, RER1, SRSF4, KPNA6, SPSB1, MEAF6, SLC2A1, HECTD3, ALPL, RHCE, NCDN, EYA3, APMAP, EMC1, NANP, FAF1, CMPK1, NECAP2, LSM10, KLHL22, FGR, ELOVL1, LURAP1, RPL22, TMEM59, GNAZ, GALE, ZNF593, TOP3B, PCSK9, HDHD5, CDKN2C, EFHD2, PPT1, TRAPPC3, ZNF436, FOXJ3, VAMP3, PCGF3, CPTP, CELA3B, MACO1, DHRS3, ZBTB17, SPATA6, IGSF21, GPN2, SSBP3, DFFA

Column: srep05371-s1.pdf-0-Gene_Name_1
Caption: Supplementary InformationSupplementary Figure legends_Figures_Tables
Genes (90): PTPN22, TXNIP, THBS3, ILF2, RAB13, ATG4C, MRPL9, FCGR1A, TRIM45, KCNA3, PCED1B, SLC16A1, SHC1, WDR77, EXTL2, PIGK, CHTOP, PGM1, CACNB3, PRMT6, DDAH1, RABGGTB, YAF2, CD2, GADD45A, SIKE1, KCNA2, HAPLN2, LRIF1, TNNI3K, TRMT13, GSTM3, JAK1, LRRC8C, OLFML3, ZRANB2, RPF1, DRC2, LEPR, AK5, SLC38A2, WDR3, TMBIM6, DIRAS3, DIPK1A, CERS2, FPGT, RWDD3, TMEM117, RPAP2, NEGR1, GXYLT1, SMCP, NELL2, NOTCH2, RHBG, PSMA5, LRRC8D, EFNA3, GTF2B, ZNF326, CNTN1, DR1, ZNHIT6, SLC30A7, CD58, POGZ, DENND2D, ADAMTS20, ST6GALNAC3, ACP6, GNAQ, CTTNBP2NL, SGIP1, LRRC40, SLC25A24, HENMT1, S100A10, SEC22B, PSRC1, PDE4B, CDC7, CA14, AHCYL1, CREB3L4, OLFM3, SLC38A1, CNN3, ATP1A1, DBT

Column: srep05371-s1.pdf-0-Gene_Name_2
Caption: Supplementary InformationSupplementary Figure legends_Figures_Tables
Genes (87): CSRP1, LBR, TESC, NEK7, RGS1, SFT2D2, XCL1, RGS5, KLHDC8A, PEA15, MRPL24, RGL1, SDS, ALKBH2, MAEL, SYT2, TRIM11, PTPN11, PPTC7, RGS2, ATP1A2, RNASEL, TOR1AIP2, CD1B, CAPN2, SERPINC1, RXRG, CENPL, FASLG, CACYBP, IVNS1ABP, CD1D, ETNK2, IRF6, GUK1, EIF2D, PROX1, ACBD6, CAMSAP2, BRINP3, EDEM3, NUF2, F11R, SLC19A2, EPHX1, TIMM17A, KCNH1, DUSP10, KCTD3, UTP25, GPR37L1, GIT2, AVPR1B, NCSTN, CNTN2, LYPLAL1, UCK2, PRCC, BRAP, CFAP73, REN, MED13L, PYCR2, PIGC, PPP1CC, B3GALT2, PSEN2, STX6, TRAF3IP3, MGST3, CD247, ISCU, ELK4, TNNT2, PFKFB2, UHMK1, TGFB2, NUCKS1, FMO2, ZC3H11A, OAS1, TLR5, BTG2, TMCC2, METTL18, FAM222A, ASPM

Column: srep05371-s1.pdf-0-Gene_Name_3
Caption: Supplementary InformationSupplementary Figure legends_Figures_Tables
Genes (88): PCMTD2, ZFP64, ZNF343, ELMO2, PRNP, MREG, DSTN, COX20, IKZF2, MKKS, PFDN4, PCSK2, DLGAP4, DISC1, SLC23A1, STX16, CBLN4, DDRGK1, SLC32A1, CHRM3, ASTN1, LGALS8, FLRT3, IFT52, GID8, EDEM2, TBCE, NRSN2, MCM8, COP1, GREM2, TMBIM1, SNTA1, GALNT2, PAK5, ICOS, RBM38, ATP5F1E, SMYD3, PLCB1, ZNF692, TNR, ZHX3, FASTKD5, GNPAT, ARPC2, ADIG, RAB22A, PDYN, RBM34, TOP1, SPEF1, KIF3B, MMP9, SCAND1, PET117, IDH3B, RALGAPA2, PGBD2, LANCL1, RPRD1B, SH3BP5L, CREB1, SLC52A3, CRYGC, CSNK2A1, SNAP25, CMKLR2, ADSS2, AKT3, RPL37A, GNRH2, CTDSP1, SNRPB, LAMP5, MAVS, MYBL2, LSM14B, CXCR1, CSE1L, STAU1, IDH1, CCSAP, DEFB129, TP53INP2, SPATA2, NLRP3, NTPCR

Column: srep05371-s1.pdf-0-Gene_Name_4
Caption: Supplementary InformationSupplementary Figure legends_Figures_Tables
Genes (87): CIAO1, TSSC4, SPR, RNF103, PMP22, KCNIP3, PAIP2B, SPRED2, LTO1, ZSWIM7, LRRTM1, TMEM182, RNF181, PTPN4, SERTAD2, YIF1A, EIF5B, ASB3, ERCC3, SPTBN1, TOM1L2, ARHGAP25, CFAP36, ALKBH5, RAB1A, DHRS7B, B3GNT2, B9D1, TOLLIP, MRPL23, CD151, ANXA4, CHID1, ZNF287, MZT2B, TACR1, ST3GAL5, EHBP1, INPP4A, DPP10, CREG2, CTNNA2, INSIG2, PELI1, TVP23B, RALB, CFC1, PEX13, CTTN, CXCR4, HS3ST3A1, EPCAM, SEMA4C, TEX261, FAM168B, FOXN2, MCM6, ATP6V1E2, MGAT4A, GRAP, MRPS9, C1QL2, CTSD, CHST10, XPO1, FLCN, PRKCE, ACTR1B, IL1R2, VPS54, ACTR2, C1D, RTN4, POLR2D, KMT5B, RPIA, RETSAT, ATPAF2, IMP4, TMEM177, CARS1, IL1B, RTKN, CD81, COX10, TTL, ADD2

Column: srep05371-s1.pdf-1-Gene_Name
Caption: Supplementary InformationSupplementary Figure legends_Figures_Tables
Genes (89): PARP11, REP15, TST, NUP50, TSPO, LMO3, PTHLH, RERG, SETD5, GRAP2, MLF2, VGLL4, GUCD1, PPARA, CSNK1E, MGP, ADM2, RABL3, FSTL1, CDPF1, HACD2, CHST13, TMEM39A, BORCS5, DENND6B, DNAL4, PHC1, CHCHD6, SLC6A11, SLC6A12, ITGB5, SEC22A, HDAC11, NFYB, CERK, FKBP4, FAR2, POLR2F, EPS8, MED21, RTL6, CREBL2, TIMP3, STK38L, WNT7A, MRPS35, FBXL14, PHETA2, SLC41A3, VWF, CAV3, QTRT2, ZBED4, EIF3D, KLRF1, CD9, CRYBA4, LRTM2, CSTA, ROPN1B, MIEF1, RBFOX2, PITPNB, OLR1, IGSF11, SSPN, EAF2, ADPRH, SLCO1A2, RASL10A, ATG7, DUSP18, TOM1, ALDH1L1, ETV6, ETFRF1, HEBP1, RASSF8, B4GALT4, WBP11, LARGE1, KRAS, ATXN10, SLC2A3, GAL3ST1, ETFBKMT, SELENOM, YWHAH, SEC13

Column: srep05371-s1.pdf-1-Gene_Name_1
Caption: Supplementary InformationSupplementary Figure legends_Figures_Tables
Genes (86): MME, RPN1, DUSP6, NLGN1, IL23A, TMPO, TFCP2, SERPINI1, HSD17B6, EIF5A2, KCNAB1, SEC62, SLC35E3, POC1B, SELENOT, RAP2B, CLDN11, USP15, P2RY12, ELK3, CTDSP2, ZDHHC17, MLF1, GP9, SCYL2, CDK17, PPFIA2, GLIPR1, CRADD, IFNG, OSBPL8, OR10P1, SMC4, METAP2, NAB2, MRPS25, ATF1, RUVBL1, STAT6, TNFSF10, CNOT2, GALNT4, STAC3, EIF4B, TCP11L2, COMMD2, DRAM1, AGAP2, GMPS, CD63, SLC7A14, HOXC4, CYP27B1, TPRA1, NDUFA12, GARIN6, PLSCR1, BTG1, P2RY1, MDM2, LXN, SPTSSB, COX14, PPP1R12A, TPH2, SART3, TM4SF18, CRY1, IL12A, PLXNC1, TNIK, KCNMB2, CHST11, SIAH2, STAT2, LSM3, PRDM4, PLSCR4, NUP107, IGF1, DYRK2, OS9, CAND1, THAP2, VEZT, WIF1

Column: srep05371-s1.pdf-1-Gene_Name_2
Caption: Supplementary InformationSupplementary Figure legends_Figures_Tables
Genes (91): RILPL2, MTX2, PRKAB1, CERS6, SESTD1, RPRM, SF3B1, BMPR2, UBFD1, HOXD12, PXMP2, NAB1, PRKCB, TUFM, NOP58, CDR2, ZNF688, ASNSD1, B3GALT1, SPOPL, TANK, CD28, SLC39A10, TMC7, RNF10, HYCC2, EEF2KMT, OLA1, PPP4C, SPPL3, CARHSP1, PHOSPHO2, ARHGAP15, DUSP19, ABCB9, SPATS2L, BFAR, ZC3H15, DYNC1I2, GORASP2, ATP5MC3, IQCK, ITPRIPL2, GPD2, PRKRA, MOB4, ARL6IP6, NUP35, NOC4L, RNF34, DLX1, HCAR1, PDE1A, HSPB8, GCA, RFLNA, ZNF174, CACNG3, ORAI3, THUMPD1, RRN3, ZC3H7A, ITGA6, GDPD3, BBS5, CACNB4, NR4A2, PLCL1, PRM1, NABP1, BOLA2, DEXI, QTMAN, ACVR1C, STAT1, CREBBP, ITGAV, CAVIN2, ORMDL1, MBD5, PKP4, ZNF664, TYW5, GTF3C3, METTL22, COL3A1, MSTN, RFC5, RND3, NMRAL1, PIWIL1

Column: srep05371-s1.pdf-1-Gene_Name_3
Caption: Supplementary InformationSupplementary Figure legends_Figures_Tables
Genes (86): TM4SF20, IAH1, KIF3C, PREPL, AGAP1, CAB39, EPHA4, EIF4E2, IFNAR1, CYP1B1, MTA3, DES, OTOS, CYRIA, RUNX1, SCG2, SF3B6, NYAP2, SETD4, PSMD1, GRIK1, GPR35, C2CD2, EIF2AK2, ODC1, ZFAND2A, SOD1, CCL20, ATP5PO, UGT1A1, VPS26C, INHA, MRM2, LRATD1, DNAJC27, TSLIG3A, SELENOI, ROCK2, EHD3, RNASEH1, DDX1, MYT1L, ACKR3, CRYBA2, PTRHD1, DYRK1A, MX2, SLC8A1, USP16, BOK, ADAMTS1, ATG16L1, KCNF1, BTG3, DNAJB2, RSPH1, EFHD1, HSPA13, COX19, E2F6, PPM1B, ADCY3, TTC32, SH3BP4, SRSF7, CDC42EP3, DTYMK, BACH1, ASB1, RASGRP3, DPY30, RHOB, KCNG3, LBH, GABPA, NUDT1, PPP1CB, PDIA6, ING5, CUL3, PID1, YIPF4, CLDN14, LCA5L, TWIST2, CHPF

Column: srep05371-s1.pdf-1-Gene_Name_4
Caption: Supplementary InformationSupplementary Figure legends_Figures_Tables
Genes (87): TOM1L1, PIK3CG, RAB37, KCNJ2, EZH1, IGFBP4, CRHR1, NOG, WSB1, DHRS11, MAP2K3, RPL23, AATF, NFE2L1, NUFIP2, CD36, OMG, NXPH3, NME1, DNAJC7, PPM1D, COL1A2, HCRT, ASIC2, MIOS, CLDN12, PTRH2, FAM222B, APPBP2, PSMD12, CORO6, CASC3, PNPLA8, TMEM106B, ICA1, CNP, BECN1, SCPEP1, SRI, RASL10B, PHTF2, PRKCA, METTL2A, ELAPOR2, ATP5MC1, CA10, COG1, MRPS23, SRPK2, MMD, CDK5R1, DNAJC2, CYB561, CDC42EP4, HEXIM2, NLE1, FKBP10, SEMA3C, SEPTIN4, CDK6, ABCB1, SOX9, IFRD1, AKAP1, CCR7, SRSF1, DDX5, CRYBA1, SMG8, PPP1R1B, TMEM60, ORC5, MAP2K6, HLF, TAC1, LASP1, TMEM100, KRIT1, IMMP2L, FTSJ3, HOXB8, DYNC1I1, BLTP2, LYRM9, DNAJB9, TMIGD1, SPOP

Column: srep05371-s1.pdf-2-Gene_Name
Caption: Supplementary InformationSupplementary Figure legends_Figures_Tables
Genes (85): TLR2, TMA7, CTNNB1, ARFIP1, LRAT, PDE12, CCR5, ENTPD3, TBCCD1, SOX2, CAMKV, TMEM144, CSRNP1, ZNF501, EDEM1, CPE, SLC25A31, PRICKLE2, NOAZFP, SYNPR, SETD7, GAB1, IL15, SLMAP, RBM15B, FAM107A, WDR82, EBLN2, GNAI2, UBA3, CRBN, CAMP, ELMOD2, HHIP, JADE1, GLRB, TUSC2, MGARP, TMEM115, SLC25A26, BHLHE40, SCLT1, MND1, SMAD1, SNRK, SEC22C, SELENOK, SLC7A11, GRIA2, SACM1L, RPL29, PSMD6, GASK1B, CBR4, LRRN1, MGST2, CHDH, LYZL4, ABHD5, PIK3CA, RAB33B, FHIT, CYB561D2, MYD88, OXSR1, MITF, EDNRA, TMEM184C, NPY2R, SAP30, MOBP, ARL6IP5, DNAJC19, FBXW7, TMEM42, FOXP1, NPY1R, GPM6A, KLHL24, ABHD14B, USP38, SMARCA5, MFAP3L, NAA15, TAFA1

Column: srep05371-s1.pdf-2-Gene_Name_1
Caption: Supplementary InformationSupplementary Figure legends_Figures_Tables
Genes (88): PELO, ARB2A, NCK1, HTR1A, PPP2R3A, ZNF263, SLC30A5, MRAS, SOX14, IMPACT, MB21D2, ST6GAL1, TRAF7, FGF12, TMEM108, HOMER1, CCL28, ZNF200, CRTAP, CMTM7, TGFBR2, SNX18, NDUFAF2, AGGF1, CEP19, PXYLP1, HMGCS1, FAM151B, CHST2, ARRDC3, RTP4, PIK3R1, UTP15, FGF10, SLC35G2, TIGD7, GAPT, DLG1, ACAP2, MCRIP2, EIF4A2, PAIP1, OXNAD1, RGS7BP, DEPDC1B, AZI2, PCCB, TOP2B, RAB5A, FAM169A, LRRC3B, STUB1, NKIRAS1, PDIA2, PYDC2, METTL6, TENT2, ARL15, SREK1IP1, MEF2C, RAB6B, FAM43A, GLRX, RAB3C, UBP1, ATP2C1, IL6ST, UBE2E2, CIAO3, ZBTB38, CLDN1, BCL6, GTF2H2, CCNH, MAP1B, ITGA2, IL1RAP, CARTPT, SETD9, RPS23, CMC1, LHFPL2, KIF2A, CETN3, GNG13, TBC1D5, MSL2, KCNH8

Column: srep05371-s1.pdf-2-Gene_Name_2
Caption: Supplementary InformationSupplementary Figure legends_Figures_Tables
Genes (88): TTC1, CBLN1, FA2H, PCDHA5, DUSP1, NDUFA2, GINS3, IGIP, DBNDD1, ARL2BP, CDH8, NAE1, VAC14, GABARAPL2, RARS1, PWP2, PSKH1, KCNMB1, TAF7, DYNLRB2, GNAO1, TRAPPC10, ZNF319, GNPDA1, UBLCP1, NOB1, MYOZ3, CYFIP2, ST3GAL2, UBTD2, SIAH1, CTRB1, CDH13, ADGRG1, ITK, YIPF5, SNX20, PRMT2, PLA2G15, CMTR2, FGF1, YBEY, MRPL22, WWP2, KCTD16, KARS1, FNDC9, RPGRIP1L, ORC6, MAP1LC3B, SPINK9, CPNE2, SLC6A2, PSMB10, GPX3, CYB5B, SAP30L, GABRB2, CKLF, GABRG2, COX6A2, PCDHB1, PHKB, MVD, DPEP1, SLC38A7, INSYN2B, DELE1, TRAPPC2L, PCYOX1L, JAKMIP2, HSDL1, SDR42E1, PTTG1, FBXW11, NDFIP1, PFDN1, CXXC5, RBM27, MT3, NDST1, KIAA0513, PCDHB8, DHX38, GLRA1, EMC8, SLC6A7, CDH11

Column: srep05371-s1.pdf-2-Gene_Name_3
Caption: Supplementary InformationSupplementary Figure legends_Figures_Tables
Genes (89): AGR2, ELMO1, RASL12, ETFA, HACD3, CASTOR2, CCL24, ZSCAN25, TMOD3, CPEB1, RAB11A, PML, ZNF609, VKORC1L1, NEO1, GRB10, PIAS1, CDCA7L, LSM5, LANCL2, KDELR2, SCAMP5, DNAJC30, HNRNPA2B1, FAH, SNX10, TPST1, FERD3L, HECW1, TMEM248, CUX1, CLDN4, GCNT3, COX5A, SFRP4, SP4, ZBED8L, NPVF, NUDCD3, BLVRA, FAM81A, SOSTDC1, SEPTIN7, CSK, IL16, TMEM196, RAB27A, GLCE, SENP8, SMAD3, PHKG1, SNAPC5, NPSR1, CHN2, BRI3, SKAP2, CA12, TLNRD1, VSTM2A, SNX22, HEXA, ORAI2, PAPOLB, BZW2, SEMA7A, ARPP19, PSMA2, RP9, GTF2IRD1, IGFBP3, RAPGEF5, ZKSCAN1, FEM1B, TSPAN3, TAX1BP1, GALNT17, RPS27L, CLPX, PCLAF, SNX1, CIB2, STARD5, YAE1, NPY, RPL4, MNS1, SMURF1, ZDHHC4, ITGB8

Column: srep05371-s1.pdf-2-Gene_Name_4
Caption: Supplementary InformationSupplementary Figure legends_Figures_Tables
Genes (87): SNAPC1, FAM50B, SIPA1L1, FERMT2, MIDEAS, GMDS, TMEM170B, MTPN, GARIN2, JKAMP, DAAM1, NRN1, RDH12, AGK, MAX, ADTRP, DUSP22, SUSD6, CNIH1, NDUFA5, NCAPG2, ZBTB25, RNF133, SLC35B3, TCAF2, GNG2, CNPY1, BPGM, CTTNBP2, EXOC2, GIMAP4, TRIM24, ACTR3B, KLHL28, ASZ1, KCND2, UBE2H, ARF6, GNPNAT1, MKLN1, MNAT1, WASL, TAS2R40, CEP41, CDK5, RHEB, PCNX1, RHOJ, SAV1, DCAF4, DCAF5, ZNF862, RGS6, GCC1, TRMT5, GPX2, FNTB, MRPS33, RAB19, GPR37, PSEN1, GIMAP2, CAPZA2, SLC35B4, ERO1A, PTN, FOXP2, NAA30, ST7, PSMA3, TMEM229B, FAM3C, ACOT6, HTR5A, PRSS37, TNPO3, PSMG4, VRTN, SOS2, EPHB6, ARG2, ATL1, GPR85, FBXO34, CDKN3, GRM8, VCPKMT

Column: srep05371-s1.pdf-3-Gene_Name
Caption: Supplementary InformationSupplementary Figure legends_Figures_Tables
Genes (83): CCDC85B, ACCS, CSTF3, OR51G2, NPTX1, CHRM4, PDE2A, MACROD1, RHOG, SPON1, CHST1, ACOX1, SOCS3, SWAP70, LIN7C, MPPED2, RPL27A, SVIP, FZD4, CYTH1, DNAJC4, TBC1D16, RNF141, ARL14EP, PAX6, FCHSD2, TRIM22, FAM89B, FIBIN, MRGPRX2, DNAJC24, MRPL49, RAB30, IZUMO1R, NHERF1, FAM181B, LAMTOR1, TMEM126B, SEC14L1, OR52M1, PGM2L1, FAM168A, PHF21A, CCDC90B, GAS2, TRIM44, SERPINH1, LMO2, DKK3, FRMD8, SLC35C1, HBE1, SLC1A2, LRTOMT, ELF5, TMEM94, BMAL1, PICALM, CTSC, MRPS7, TSPAN18, QSER1, ANO3, OR2AT4, COX8A, AKIP1, FADS2, PRPF19, MS4A7, OR4A47, PIWIL4, TNRC6C, GANAB, RPS13, OR52W1, RIC3, CDR2L, BTBD10, JPT1, APLNR, NDUFC2, TAF10, OR10A4

Column: srep05371-s1.pdf-3-Gene_Name_1
Caption: Supplementary InformationSupplementary Figure legends_Figures_Tables
Genes (83): USP2, TRAF1, DDI1, RPRD1A, BIRC2, POLE3, ZBTB16, MTMR2, VAV2, FRRS1L, SH3GLB2, MSANTD4, HSPB2, URM1, AIF1L, TMEM45B, TLR4, INPP5E, PSMB7, GPHN, NTMT1, RBM18, LHX2, TNFSF8, REXO2, HDHD3, TRIM32, CRAT, RBBP8, ARCN1, TEX12, PTS, ELMOD1, TPGS2, TBCEL, UCK1, VPS26B, B4GALT6, MED27, ZBTB26, SC5D, JRKL, SS18, UBASH3B, SCN2B, LRRC8A, CHST9, SLC31A1, THY1, NTNG2, SESN3, BACE1, ZNF24, NACC2, MAPRE2, SCN3B, DPAGT1, OR1Q1, ENDOD1, AASDHPPT, GTF3C4, STRBP, NOL4, HSDL2, KIAA1958, SURF4, AQP4, OR4D5, RAB14, BARX2, ABITRAM, STOM, ST3GAL4, GALNT1, BRD3, PALM2AKAP2, ESAM, SNRPD1, FXYD6, DNAJC25, ZMYND19, UGCG, TTR

Column: srep05371-s1.pdf-3-Gene_Name_2
Caption: Supplementary InformationSupplementary Figure legends_Figures_Tables
Genes (89): PLAA, WSCD1, OR13C8, TLE1, CCIN, LSM14A, SMU1, CAAP1, CYB5D2, RORB, GLOD4, RCL1, NTRK2, GARRE1, PPP3R2, NINJ1, HSD17B3, TNFSF12, RRAGA, CER1, KLF4, LPAR2, PLEKHF1, RAD23B, DAPK1, KLF9, ZNF189, HACD4, SYK, SNAPC3, PSMB6, NAIF1, RCVRN, JAK2, GADD45G, NFIL3, EEIG1, ZNF790, GALNT12, TMOD1, AQP3, CDK20, PTAR1, FANCG, TLCD2, SHC3, GLIPR2, TUSC1, ZNG1A, PDCD5, AUH, MFSD6L, MTAP, GNA14, ZBTB5, CENPP, KCTD11, KCTD15, TMEM107, CKS2, MED11, SLC1A1, PDCD1LG2, COX7A1, NAA35, FBP1, XAF1, ANGPTL2, SCN1B, RUSC2, ALG2, MOB3B, SLC25A11, SLC71A2, NMRK1, GKAP1, FAM187B, TMEM215, KLHL9, EXOSC3, TAL2, ELAVL2, TMEM220, RPAIN, INPP5K, BICD2, POLR2I, HCST, ZNF507

Column: srep05371-s1.pdf-3-Gene_Name_3
Caption: Supplementary InformationSupplementary Figure legends_Figures_Tables
Genes (91): MAB21L1, UCHL3, LPAR6, TBC1D4, MED4, ALG11, H1-3, LHFPL6, NRM, LDLRAD4, MDC1, NUP153, RPP21, FN3KRP, ESD, PHACTR1, PSPC1, H1-1, MTMR6, SLC15A1, HTR2A, STK24, MC5R, RNF144B, GPX6, KLHL1, ALOX5AP, ZNF322, TEX30, GFOD1, CDC16, F7, ANKRD10, GMNN, MOG, EXOSC8, RAB31, POMP, ZBTB14, SHISA2, NRSN1, PRL, H1-5, UBAC2, KATNAL1, CRYL1, ID4, FLOT1, KLF12, GPX5, STARD13, DNAJC3, ACOT13, LACC1, UBL3, RXFP2, PCDH17, RGCC, URAD, STOML3, SMCHD1, KCTD12, SLC7A1, FBXL3, TRIM27, CD83, CHMP1B, TYMS, RAP2A, RFC3, F10, LCP1, TEX19, GTF2F2, RFXAP, CAP2, PCDH9, PSMG2, SLITRK1, NAPG, SLITRK5, ARGLU1, LSM2, GABBR1, H1-6, MYLIP, ZMYM2, ARL11, NDUFV2, RB1, ELF1

Column: srep05371-s1.pdf-3-Gene_Name_4
Caption: Supplementary InformationSupplementary Figure legends_Figures_Tables
Genes (88): STX10, GPX4, PPAN, USE1, SLC35E1, SUGP1, ACP5, ATP5F1D, CNDP2, UBL5, RNF126, ACTL9, OR1M1, GAMT, CRB3, LMAN1, CALR, P2RY11, STX11, EEF2, ST8SIA5, VMAC, TXNL4A, SMAD4, UST, MCHR2, SLC39A3, TFB1M, DCUN1D1, ADGB, ABHD8, POPDC3, ABHD17A, GJA10, CNKSR3, FBXO30, NDUFB7, TIMM21, LYRM2, AKAP8L, IER2, MYCT1, TXNL1, RAB11B, CD226, MAPK4, UQCR11, DOK6, KDSR, MRPL34, TAB2, FUT9, ZBTB2, OR7D4, CD209, SMAD2, TMX3, SERPINB10, TIPE1, ZDHHC14, IPCEF1, RAB32, QRSL1, PIK3R2, CIRBP, KLHL32, PMAIP1, TNPO2, PREP, KDM4B, AP1M1, ZNF177, RNF152, S1PR4, FAXC, GTF2H5, SOBP, WDR83OS, INSL3, SLC25A23, FBXL4, SEC63, GINM1, SLC66A2, MCOLN1, JUNB, ICAM3, NETO1

Column: srep05371-s1.pdf-4-Gene_Name
Caption: Supplementary InformationSupplementary Figure legends_Figures_Tables
Genes (90): PVR, ATP8A1, SUPT5H, MIA, WDR19, LRRC4B, DYRK1B, CD47, NFKBIB, ABHD10, GBE1, TBC1D19, GSK3A, AP2S1, CHMP2B, COX6B2, CYP2B6, CD200, PLD3, RHOH, KLF3, FCAR, ZNF175, ZNF581, GABRA2, TOMM70, PRR19, ALCAM, COMMD8, NLRP11, MED29, RPL13A, UBE2S, RAB28, LCORL, IFT57, PROM1, LDB2, RIOX2, NLRP7, NKX3-2, GEMIN7, EMP3, PAFAH1B3, CHMP2A, SNRPD2, PROS1, PRPF31, TLR10, TMEM33, NXPE3, GNPDA2, SMG9, ATP6V1A, SOD3, OCIAD2, ANAPC4, PPP5C, CGGBP1, SIGLECL1, GRXCR1, PYCR1, SLAIN2, ZNF671, ZBTB45, ZNF428, EGLN2, IZUMO2, NLRP8, GPR15, ZSCAN1, CD38, CYTH2, RPS9, TBC1D1, PPP2R1A, B9D2, ZNF805, POU1F1, TMEM45A, HS3ST1, CMSS1, ACTN4, LAP3, DHX15, SIRT7, ZNF304, AKT2, OPA3, ARL6

Column: srep05371-s1.pdf-4-Gene_Name_1
Caption: Supplementary InformationSupplementary Figure legends_Figures_Tables
Genes (88): MAPK10, NFKB1, NDST3, LRRTM3, SHOC2, EXOC1, FAS, UGT2A3, CCNI, BMPR1B, SFXN2, NT5C2, PIK3AP1, CSTF2T, HPGDS, HELLS, PARM1, DNTT, STBD1, NDUFB8, AVPI1, KIT, SMIM43, LGI1, ADO, ANKRD50, RHOBTB1, PDCD4, ELOVL3, SPRY1, TSPAN5, XPNPEP1, SGMS2, SULT1B1, MXI1, HERC4, PPP3CA, STAP1, EIF4E, USP46, LAMTOR3, METAP1, IL21, UBE2D1, ACTR1A, CYP26A1, ADGRL3, GPAM, TNKS2, POLR2B, PPP1R3C, UBTD1, DCK, CDK1, PPAT, STAMBPL1, INTS12, REEP3, MTHFD2L, GOLGA7B, CXCL8, TACR3, DDIT4L, JCHAIN, UBE2D3, PTEN, PLA2G12A, ALB, NDNF, LBX1, SRP72, SGMS1, GSTO1, NEUROG2, STN1, PPM1K, SRD5A3, NAP1L5, ENPEP, MBL2, RIT2, NRBF2, CHIC2, CXCL13, ZNF365, ATP5F1A, HADH, METTL14

Column: srep05371-s1.pdf-4-Gene_Name_2
Caption: Supplementary InformationSupplementary Figure legends_Figures_Tables
Genes (91): BEND6, TAPBP, MCM4, GTPBP2, KCNK17, SYNCRIP, ANKRD6, GCLC, LEPROTL1, PNRC1, KCNQ5, MRPS18A, SLC20A2, ZNF345, TNKS, SFRP1, ADRA1A, FDFT1, CCAR2, GSTA4, TPBG, PEBP4, RHAG, SPAG11B, TRAM2, MYO6, SNAI2, PRSS35, PRIM2, MAK16, THAP1, UBE2V2, IRAK1BP1, PCMTD1, NUDT18, POLR1D, PNOC, CNR1, REEP4, GNRH1, SLC35A1, NEFL, FGFR1, RB1CC1, SLC29A1, CD2AP, NUDT3, ALKAL1, PTCRA, ENPP4, CCDC25, CUTA, SPINT2, KCTD20, ELOVL4, IKBKB, NKX3-1, TFEB, TRIM35, DEFB114, SACK1B, LRRC1, DUSP26, IL17F, SNX14, TM2D2, FBXO9, ERLIN2, LMBRD1, CCDC167, FZD3, RING1, RPL10A, MMUT, TUSC3, GINS4, GLO1, BNIP3L, SLC17A5, LCA5, UBE2E3, SUPT3H, GOLGA7, CYB5R4, CLXN, GTF2E2, PI16, RNF122, FGF17, CSGALNACT1, CTSB

Column: srep05371-s1.pdf-4-Gene_Name_3
Caption: Supplementary InformationSupplementary Figure legends_Figures_Tables
Genes (89): OSTM1, PABPC1, FAM162B, TRIB1, SLC39A7, MRFAP1, CDC40, PRKCQ, ZMYND11, MED30, KIAA0232, DERL1, EMC2, SOD2, FIG4, CHRAC1, KLF10, IL2RA, GJA1, RPF2, WTAP, OSR2, SMPD2, PACRG, UTP23, TNFAIP3, RWDD1, JAKMIP1, LRRC14, GPIHBP1, SLC25A32, ZNF250, LARP4B, FBXO32, CENPW, CEP57L1, TAF2, ZNF7, METTL24, HEY2, GFUS, LYNX1, GRPEL1, CCR6, ST3GAL1, PLN, CYTL1, WDR37, NR2E1, MRFAP1L1, SLC35F1, VTA1, PSMB1, MYC, FKBPL, CLVS2, MRPL13, PTP4A3, NCALD, HS3ST5, ANGPT1, BAALC, ZNF518B, SNX3, IFNGR1, EXT1, HEBP2, MPC1, TRAF3IP2, MOXD1, STK3, NT5DC1, SYBU, AKR1E2, CYRIB, KIN, ANKRD46, MTDH, ASF1A, NUS1, ABRACL, LRP12, RNASET2, TCF21, GPR78, RNF139, COL10A1, MED23, SLC16A10

Column: srep05371-s1.pdf-4-Gene_Name_4
Caption: Supplementary InformationSupplementary Figure legends_Figures_Tables
Genes (87): CUL2, TMEM254, MORC4, NBN, TSPAN15, RDH10, RPS24, ARHGAP12, CNOT6L, HNRNPF, NXT2, ARFGEF1, TSC22D3, CA8, MINDY3, TPD52, ZNF32, DRGX, GAD2, RALYL, GRID1, C1GALT1C1, PI15, VDAC2, PLS3, SDC2, LHFPL1, CCNY, CXCL12, PMP2, MACROH2A2, PKIA, HACD1, CA2, ANAPC16, ARL5B, PLEKHF2, KCNMA1, CHCHD1, LRRC69, OCRL, TRIQK, ZBTB33, GGH, PLAGL1, WDR44, CLVS1, ZCCHC12, PGRMC1, ACBD7, UBE2W, MRPS28, SH2D1A, UBXN2B, CHRDL1, STMN2, CSGALNACT2, RGS10, RTL9, BMPR1A, PDE7A, NRP1, COMMD3, THNSL1, FAM110B, C1QL3, TOX, ZNF704, IL7, LAMP2, DCAF4L2, SASH3, TP53INP1, CHMP4C, ATG4A, RAB2A, CIBAR1, CYP7A1, SRGN, HNRNPH2, SNCG, LRRC20, AIG1, DNAJC1, VSTM4, PTDSS1, PPIF

Column: srep05371-s1.pdf-5-Gene_Name
Caption: Supplementary InformationSupplementary Figure legends_Figures_Tables
Genes (63): FRG1, SPATA4, SELENOP, PLCXD3, DUSP21, SCML1, TTC33, SLC1A3, RBBP7, TIMP1, KRABD4, NR0B1, PIM2, BRIX1, NDP, OTULIN, CASK, GK2, PTGER4, SEMA5A, MTMR12, SLC25A4, TBC1D25, TMEM47, DCTD, PRRG1, HELT, ATP6AP2, CHST7, CCDC127, STOX2, FUNDC1, PLP2, HNRNPDL, SCD5, CMBL, DYNLT3, DAP, DROSHA, SPCS3, OTULINL, ANKH, TENT4A, LMBRD2, FOXP3, CYP4V2, PAQR3, FTHL17, MID1IP1, MED10, RGN, ZNF622, CLDN24, NIM1K, ADCY2, PDLIM3, SLC6A3, TOMM40, TSPAN7, RETREG1, FBXL7, MAGED4B, RAD1

Column: srep05371-s1.pdf-5-Gene_Name_1
Caption: Supplementary InformationSupplementary Figure legends_Figures_Tables
Genes (66): MECP2, GPC4, SLC25A46, SPOCK1, SLC12A2, RGMB, IL13, SRFBP1, EMX2, IRF1, CD40LG, UBE2B, PLAC1, FAM13B, MARCHF3, FEM1C, TMED7, SKP1, CCDC172, MTM1, LIX1, DCP2, LDOC1, CACUL1, DUSP9, ST8SIA4, L1CAM, AFAP1L2, MZB1, SOX3, RIOK2, RBMX2, GIN1, MINAR2, NREP, FAM174A, BRS3, STK26, EFNA5, NSDHL, LECT2, IL3, CDO1, CSNK1G3, CTXN3, TSSK1B, CD99L2, GRAMD2B, SLITRK2, F9, CDC42SE2, SCML2, CCDC160, LRRTM2, MATR3, NUDT12, STARD4, LEAP2, RTL8C, TRIM36, RAB33A, SLC6A8, TMEM185A, FATE1, RS1, TNFAIP8

Column: srep05371-s1.pdf-5-Gene_Name_2
Caption: Supplementary InformationSupplementary Figure legends_Figures_Tables
Genes (65): EID1, PHYKPL, AR, DLG3, NDN, HSD17B10, EFNB1, MAGED2, VCF2, EMC4, CDAN1, COPS2, TCEA1, OPHN1, RRAGB, FGF7, MSN, RASGEF1C, MGAT4B, DPH6, PLA2G4B, SNX12, TIPE3, OTUD6A, ZC4H2, PHKA1, SECISBP2L, GABRB3, ZNF770, HRH2, USP8, MFAP1, MGAT1, SQSTM1, CTDSPL2, VPS18, PLCB2, SDR16C5, SPIN3, FGF16, NPBWR1, FAM193B, SFXN1, NONO, EDA2R, OR2Y1, GREM1, DRD1, RLIM, SCG5, CITED1, CHRNA7, GPR176, DUOXA2, MYEF2, SNRPN, TSPAN17, CLK4, BPNT2, DTWD1, NSMCE3, MAGEH1, HYPK, EIF1AX, CXCR3

Column: srep05371-s1.pdf-5-Gene_Name_3
Caption: Supplementary InformationSupplementary Figure legends_Figures_Tables
Genes (63): WDR11, SLCO3A1, IGF1R, PLPP4, DAD1, CCDC3, CFL2, SRP54, G2E3, TRAPPC6B, GDPGP1, RAB39B, JPH4, STXBP6, EGLN3, ARHGAP5, TM9SF1, PARP2, SLC22A17, SEC23A, DTD2, USP6NL, KLHL25, BUB3, MEF2A, RGMA, OR4K13, PRPF18, PCK2, TTC23, SAT1, MRPL52, H2AB3, PAX9, GPR26, MGMT, MTG1, RNASE4, PRKX, INSM2, NOVA1, NLGN4Y, ACADSB, DCLRE1C, ABHD2, CLIC2, OR4E2, SEC11A, NTRK3, VAMP7, INSYN2A, CMC4, SLC25A21, HTRA1, OR4K2, PDE8A, G6PD, FAM53B, PSMB11, MTCP1, SV2B, ASB7, CMA1

Column: srep05371-s1.pdf-5-Gene_Name_4
Caption: Supplementary InformationSupplementary Figure legends_Figures_Tables
Genes (62): DIO2, ARMCX2, DICER1, NAP1L3, AGPAT5, GTF2A1, NEK9, UNC79, POU3F4, DRP2, SETD3, GALC, AP1S2, TSHR, TENT5D, KCNK10, TRMT61A, TTC8, TGFB3, SERPINA5, P2RY10, VASH1, TLR7, FBLN5, GLRA2, GSKIP, PRDX4, PSMC1, PLP1, TMEM31, AMELX, CIPC, CPSF2, DCAF8L2, TGIF2LX, GLRX5, CRIP1, PNPLA4, NRDE2, POMT2, FOS, GOLGA5, MLH3, ASB11, ITM2A, VRK1, DIO3, PCYT1B, PCDH19, CLN8, SH3BGRL, TDP1, GEMIN8, HSP90AA1, KCNK13, ADCK1, MAGEB10, FAM199X, KLHL15, ARMCX3, FLRT2, ARMCX5

Column: srep05371-s1.pdf-6-Gene_Name
Caption: Supplementary InformationSupplementary Figure legends_Figures_Tables
Genes (88): FERMT2, SF3B4, RIT1, ERO1A, ZNHIT6, FCGR2B, HMX1, PLCB1, TOP3B, NEGR1, TRIM63, NOTCH2, TRMT13, THBS3, RNF187, BEND5, NEK7, HDHD5, POLR2F, RABL2B, CSRP1, MTARC2, JKAMP, UAP1, TXNIP, BOLA1, PTPN22, GPHRB, RPL10L, EIF3D, LYPLAL1, VWF, GRAP2, COX20, ARF1, FOXJ3, RGS2, HAX1, EFHD2, RGS5, RPS29, TRMT1L, SH2D5, SYNDIG1, PCGF3, GREM2, CNN3, RBM12, PGBD2, CRYBB2, TLR5, VWA1, LMNA, TMED5, ZCRB1, SNRPD3, CHRM3, DSTN, TPRG1L, ZNF280B, SPATA2, RBFOX2, FLRT3, SMAP2, RHOU, TSPO, ILF2, TRMT6, FCGR2A, DFFA, NANP, PHF13, RASL10A, NSFL1C, LMO4, ASTN1, SEC22B, TBCE, GNG2, JUN, TM9SF4, ELMO2, SNTA1, SSU72, VSTM2L, PRKACB, KLHL28, AKT3

Column: srep05371-s1.pdf-6-Gene_Name_1
Caption: Supplementary InformationSupplementary Figure legends_Figures_Tables
Genes (91): PIANP, BMPR2, HSPB8, MYT1L, TIA1, RETSAT, PRKAG1, TBK1, LRRTM1, KCNIP3, CNTN1, GCA, TIMCC, CAVIN2, SLC4A8, PSMD1, MAPKAPK5, NPPC, SART3, MDM2, LYG1, GIT2, STAMBP, ST3GAL5, ROCK2, SERTAD2, ETFBKMT, SUPT7L, RPLP0, PYM1, TMPO, ARL6IP6, SLC2A3, PEX13, TDP1, LANCL1, RHOB, PPFIA2, RFC5, MAP3K12, GTF2A1, GORASP2, TMCC1, SLC39A10, OR6C4, SLC25A3, YIPF4, POMT2, KCNG3, RNF103, ESR2, XPO1, MIDEAS, CNPPD1, SPR, AFTPH, RFLNA, NAB1, PPP1CB, INPP4A, STAC3, GPHN, SPOPL, DDT, FAR2, TFCP2, SCG2, SLC38A2, SLC8A1, RTN4, CMKLR2, TMBIM6, DNAAF10, SLC38A1, PXMP2, RASGRP3, PREB, TMEM117, TPH2, COL3A1, TAS2R13, TAS2R46, MOB4, DCAF4, NYAP2, EIF4B, CSRNP3, SCYL2, REG1B, POLE4, EEF1B2

Column: srep05371-s1.pdf-6-Gene_Name_2
Caption: Supplementary InformationSupplementary Figure legends_Figures_Tables
Genes (85): TMOD1, HSPA5, SVIP, CDC37L1, TVP23B, NDUFC2, OR1Q1, TIMM10, SC5D, VPS26B, HNMT, TRMT10B, CHORDC1, OR2D3, CFC1, MTAP, ANO3, SURF6, NAA35, MACROD1, TLCD2, NTRK2, FOLR1, RIC3, ANGPTL2, PLSCR3, SDHAF2, TSPAN18, FCHSD2, B9D1, TRMT61A, SWAP70, KIF1C, EHD1, CFL1, STX8, OR10A6, SLC31A1, CRIP1, OR13C8, HSD17B3, ACER3, TRIM22, TXN, TMEM126B, GLOD4, OR5AN1, SLC35C1, FAM181B, ZNF287, MZT2B, CCDC90B, CTSC, GSKIP, DCUN1D5, SNAPC3, ACCS, IMP4, CARS1, PAAF1, UCK1, JAML, RAB6A, TOM1L2, SPAG11B, ABITRAM, LCN9, TRIM44, OR52W1, LPAR1, API5, BTBD10, AGPAT5, RANBP6, OR4B1, RPL12, MAP2K3, OR10Q1, TSN, KLF9, OGN, HSPA8, NDUFS3, ZNF596, INSIG2

Column: srep05371-s1.pdf-6-Gene_Name_3
Caption: Supplementary InformationSupplementary Figure legends_Figures_Tables
Genes (89): PSMG2, SETD5, NEFL, CHST9, ZNF790, KRTAP4-1, TEX30, ZNF345, B4GALT6, GOSR1, LRP3, FGF17, CXXC1, HNF1B, CYTH1, ACTN4, VMAC, BLTP2, TMEM106A, FOXA3, PCDH9, FBXL3, SNRPD1, NAPA, TTR, PRR19, RABAC1, RNF152, NFKBIB, FDFT1, OCEL1, SLC7A1, NAT2, DNAJC3, CYP4F22, TUSC3, VMP1, CNDP2, SOX21, HNRNPL, BAX, PSPC1, PYCR1, STK24, OR5L1, GBE1, IER2, SLC66A2, LPAR2, FZD3, LSM14A, ST8SIA5, STARD13, CCL4L1, LIN7B, DHPS, ZNF805, AKT2, NDC80, UBAC2, PCDH17, SCN1B, ARGLU1, IRGQ, TNKS, SMG9, IMPACT, RIT2, MRPL10, COX7A1, HTR2A, CAV3, CDH7, PVR, URAD, PPP2R1A, CRBN, SPINT2, TXNL4A, CCL11, FCAR, GTF2E1, CYP4F12, WSB1, GNG7, TOMM70, MRPL57, PLEKHF1, NAA50

Column: srep05371-s1.pdf-6-Gene_Name_4
Caption: Supplementary InformationSupplementary Figure legends_Figures_Tables
Genes (86): EIF4A2, DECR2, SOX14, RPP14, FOXC2, PXYLP1, SUCLG2, ZC3H7A, TUFM, THAP1, FAM20C, NUP42, CMTM7, MRPS17, KDELR2, ST3GAL2, RPSA, PDAP1, PSMA2, PDCD10, ZNF200, DHX38, DNAJC19, YAE1, ACTB, TMEM248, CDC7, PSMD7, TCEA1, IFT22, KARS1, BFAR, GGCT, GMPS, GINS4, LCMT1, TEX264, MPHOSPH6, HSPA13, TGFBR2, DPEP1, NDUFB5, CDR2, LYZL4, VKORC1L1, ACHE, UBE2E2, GRB10, IFNAR1, ARL6IP5, UBP1, DCUN1D1, SNAI2, MCM4, CBFB, PAPOLB, SCHIP1, IL20RB, STARD3NL, BET1, NUDCD3, SDR42E1, EMP2, CYB5B, TM4SF18, ATP5PF, TPST1, FAIM, SPTSSB, SEC62, NUDT7, CHCHD2, EEF2KMT, GINS3, TAX1BP1, BRI3, GK5, CSRNP1, ADAT1, ARL2BP, SNRK, FAHD1, TMEM114, RAB5A, SP4, SATB1
